Paper: PMC5328630
Gene lists read by software from the paper's tables and supplementary files (Rummagene). Names were converted to human gene symbols, whatever the organism studied; row order is not kept.

Column: v1.xml-Table_I-Common_Dysregulated_Genes
Genes (5): BCL2, MTOR, ERBB2, EGFR, KDR
